Paper: PMC5973015
Source: Rummagene, which extracts columns of genes from supplementary tables. Genes are given as human symbols even where the study used another organism, and not in the table's order.

Column: zgfazz-21-2-129.nxml--Driver_genes
Caption: 非小细胞肺癌（non-small cell lung cancer, NSCLC）约占肺癌患者的85%，是世界范围内癌症相关死亡的主要原因[1]。随着分子检测技术不断提高，越来越多驱动基因被发现。研究[2]表明，70%以上的NSCLC具有明确的驱动基因，包括EGFR、ALK、ROS-1、BRAF、KRAS、MET、PIK3CA、RET、HER-2和MEK1/2基因等。针对一些驱动基因变异的靶向药物相继上市，如治疗EGFR基因敏感突变的厄洛替尼、吉非替尼和阿法替尼，以及EGFR T790M耐药突变的奥希替尼；针对ALK和ROS-1基因重排的克唑替尼、色瑞替尼（ceritinib）和阿雷替尼（alectinib）；以及针对BRAF V600E突变的达拉菲尼（dabrafenib）和曲美替尼（trametinib）联合疗法等，具体参见**表 1**  NSCLC常见驱动基因、变异形式以及目前国内外批准上市的药物The common driver genes of NSCLC, variation types and drugs currently approved for saleAsiansEGFRALKROS-1METHER-2BRAFRETMEK1/2
Genes (6): ALK, BRAF, EGFR, ERBB2, MET, RET
